Paper: PMC9909180
Gene lists read by software from the paper's tables and supplementary files (Rummagene). Names were converted to human gene symbols, whatever the organism studied; row order is not kept.

Column: Table_1.DOCX-2-Table_S3_Sequences_of_primers_used_for_RT-qPCR_analysis
Caption: PDB database10 (25). The accession numbers of UniProt and PubChem have been provided in **Supplementary Tables 7**  Click here for additional data file
Genes (8): NFKB1 CTNNB1 PTGS2 AKT1 VEGFA IL6 FLT4 VEGFC

Column: Table_1.DOCX-5-Table_S6_The_binding_energy_of_8_core_targets_and_corresponding_ingredients; Table_1.DOCX-6-Table_S7_The_UniProt_accession_numbers_and_links
Caption: PDB database10 (25). The accession numbers of UniProt and PubChem have been provided in **Supplementary Tables 7**  Click here for additional data file
Genes (7): PTGS2 MYC CASP3 AKT1 CTNNB1 VEGFA TP53
